Paper: PMC4186924
Source: Rummagene, which extracts columns of genes from supplementary tables. Genes are given as human symbols even where the study used another organism, and not in the table's order.

Column: v1.xml-Table_1-Refseq_Symbol
Genes (19): ANKRD1, GSTM4, IFNA10, IFNA14, IFNA16, IFNA17, IFNA2, IFNA21, IFNA4, IFNA5, IFNA6, IFNA7, IFNA8, IFNB1, IFNL1, IFNW1, KCNE5, LRRN3, NMT2

Column: v1.xml-Table_1-Gene_symbol
Genes (20): ANKRD1, GSTM4, IFNA10, IFNA13, IFNA14, IFNA16, IFNA17, IFNA2, IFNA21, IFNA4, IFNA5, IFNA6, IFNA7, IFNA8, IFNB1, IFNL1, IFNW1, KCNE5, LRRN3, NMT2
